Paper: PMC3582943
Source: Rummagene, which extracts columns of genes from supplementary tables. Genes are given as human symbols even where the study used another organism, and not in the table's order.

Column: ijo-41-03-0876.nxml--Unnamed_0
Caption: while CD45 was highly expressed in KYMM-1 and CD56 was expressed only in KYMM-2 (**Table II**)  Surface antigen expression of KYMM-1 and KYMM-2CD19CD20CD27CD34CD38CD44CD45CD54CD56CD138Cy-κ
Genes (9): CD19, CD27, CD34, CD38, CD44, ICAM1, NCAM1, PTPRC, SDC1
